Paper: PMC3337072
Source: Rummagene, which extracts columns of genes from supplementary tables. Genes are given as human symbols even where the study used another organism, and not in the table's order.

Column: tp201226a.nxml--Unnamed_0
Caption: sizes were found for group mean differences in 11 of the 26 transcripts examined (**Table 3**)  Effect sizes for comparisons between no disorder (ND) vs major depressive disorder (MDD; all), and MDD-only vs MDD with comorbid anxiety disorderGenetic model genesATP11CCD59FAM46AIGSF4A/CADM1MAFMARKSNAGARAPH1TLR7UBE3AZNF291/SCAPERChronic stress model genesAHSPAMFRCATCDR2CMASDGKAEMBFECHGCLMGGA3IRF3KIAA1539PSME1PTP4A3SLC4A1
Genes (22): DGKA, CD59, CDR2, TENT5A, TLR7, GCLM, IRF3, AHSP, EMB, ATOSB, UBE3A, AMFR, FECH, ATP11C, CMAS, PTP4A3, NAGA, RAPH1, GGA3, PSME1, SLC4A1, MAF

Column: tp201226x2.xls-p_0_01_FC_1_2-Unnamed_1
Caption: Click here for additional data file
Genes (229): BCKDHA, ILF3, ADD1, TFPI, SPG11, ATP11C, CDC26, CDK5R2, SEZ6L2, ZYG11B, C1QTNF3, GPX1, SLC26A8, OSCP1, IFIT2, CCN2, CHI3L1, MAPT, TENT5A, ACE, DAPK2, PHACTR2, GADD45A, EHMT1, CP, RIF1, DDX59, ITGB6, CCDC80, PRKG1, JAM2, NUMBL, BMP7, PIK3R1, SPRED1, SNED1, USP40, TMEM47, IMMT, MGP, SLC4A5, ZNF446, SGSM2, IGFBP5, HEMGN, ST6GAL1, ALPK1, F5, NUDCD1, MEN1, PDGFRB, SYT1, GULP1, ATP1B2, SLC6A13, PTGDS, H2BC9, KRCC1, THY1, TTR, CD74, ITGB8, MTUS1, SLC38A7, DHDDS, MX2, KRT8, ASH1L, TIMP3, SLC4A2, CAV2, SOSTDC1, NSD3, PAK6, NEDD4, CLTRN, PRLR, STC1, BRD10, MAF, RGL1, RNASET2, SIPA1L1, AQP1, NOS1AP, ENTPD6, IGF2, CTDSPL, FAM171A1, IGFBPL1, PDE7B, NT5DC2, OGN, CNP, BICRAL, XRN1, HM13, DOCK3, COMTD1, SENP2, IRS2, IFNAR1, TMEM200B, GDF3, CREBBP, ENPP2, STRBP, DAB2, FNBP1, SLC31A1, DOP1B, PTGES3, HIC2, FOLR1, AGPAT2, MCMBP, COL1A2, ANXA2, PLCB4, TMOD3, LYST, COL3A1, RGS3, PCOLCE, MDK, EHD3, ASCL1, ZMYM2, FAM91A1, FMOD, AARS2, NUDT7, DPF1, UBL3, KCNAB2, PTGS2, TMEM212, NOTCH2, CASC3, SLCO1A2, RHOA, MYH3, KCNE2, ABCB10, ZFP90, CNTNAP2, CDR2, PARP12, MLEC, LEPR, PIGH, RERG, CUL2, RBM47, AP1G1, OPHN1, NXPE2, AKT2, XPO6, SLC6A20, AFF3, TRERF1, CRTAC1, PATJ, MMP14, IREB2, UBE3A, CTR9, KDM5B, SLC1A2, RAPGEF6, CLIC6, CUEDC1, CCDC71, MTMR3, DAG1, CALML4, ERAP1, PLXNA2, PEX10, PABPN1, QKI, GLS, NMNAT2, CLDN2, MOV10, PBX1, CELF4, FOXP1, ZNF764, LYZ, TSTD2, PPP1R12B, AGTPBP1, STT3B, PAK1, INMT, SLC25A32, SOD3, CYB5A, CTSL, CRABP2, TMIE, COL1A1, TADA2A, PLA2G5, SNAP91, BMPER, CD59, MFRP, COCH, GABBR2, TUBB4B, CPT1A, ARK2C, TRIB2, SERPINB1, CDKN1C, OTX2, NID1, PCDHGC3, FGD4, LTK, HECW2, WNK2, GRXCR1, ITGA6, POGZ, MEIS2

Column: tp201226x3.xls-p_0_01_FC_1_2-Unnamed_1
Caption: Click here for additional data file
Genes (363): GSE1, KLHL29, RGS7, PNMA8B, FBXO15, RCAN2, BCR, DMAC2L, NIPSNAP2, GUCY1A2, CLASP2, COPG1, RTP4, SDC2, TNR, ENTR1, AP3S1, BCL2L1, SLCO1A2, DNM3, PHB2, KIRREL3, TMOD2, DNAJB6, FILIP1, ATXN2, CTTNBP2NL, ELAVL1, INTS6, C2CD2L, SOX4, SESN1, MAPK1, ANKLE2, ZNRF1, SLC38A1, SMS, TENT5A, PCDHA4, ZDHHC20, LRRC7, CXXC1, LRP6, PDE8B, ATP6V1B2, GABRG3, PHIP, LTN1, DEPTOR, PPARGC1A, CAMSAP2, GRM3, C6orf120, AFF4, GDF10, AMOTL1, TBL1X, NLK, LYVE1, PUM1, SLC47A1, DELE1, PARP8, CDK11B, GPAT4, TSGA13, GLRA2, ATRX, GRIA4, PPP1R12A, FRZB, CSPP1, PLEKHH2, TPM1, ARHGAP32, CDKN1B, DPYSL3, CAMK1G, PDE7B, TOMM34, TBC1D15, TULP4, SBF1, KTI12, ERMP1, DHRS1, DLGAP1, TGFB2, TSNAX, CSNK2A1, ZFP91, BCL11B, CDYL2, RNF150, NETO2, ERC2, PTK2B, SYT11, SLC1A2, ERCC5, USP32, DZIP3, PRR16, TRIM44, FUT9, WDFY1, SGIP1, PHF20, KIF21A, PCDH20, URI1, PSMA7, ASH1L, USP24, TMEM161B, CAST, TOPBP1, STAT1, GAA, CSNK2A2, LRRTM3, ERCC6L2, KLHDC8B, ATXN7, IFNGR1, CACNB4, SPAG9, ARCN1, LUC7L2, GRM5, POLR2A, F8, PIP4K2A, MTRR, COPS7A, STOX2, TCF4, VAPA, BORCS7, RAPH1, BMP3, CBL, DIAPH1, COL5A2, SRPK2, ZNF318, RNF41, MBTD1, DPF1, ANKS1B, OCIAD1, CACNA1E, CAMK4, ACVR1C, HYCC2, PRKCE, NAV1, SNX27, POP5, MX1, EMP1, AKAP10, CD48, DDX6, UTP6, PDE4B, PGRMC1, PATJ, C1S, GPR61, AGAP1, COL4A1, GIGYF1, ZMAT2, RO60, XPNPEP3, PBX1, CHD6, ALDH6A1, SEZ6L, TAGLN2, ZNF451, GAL, NPHP1, MYO5A, DDX19A, OPHN1, SARAF, HOMER1, CTDSPL, WDR5, EBF1, PPARGC1B, LARGE1, ZC3H11A, FHL1, ZNF639, ANAPC4, SLC30A1, CFH, EWSR1, TMUB2, KMT2E, USP33, DHDDS, PCNX3, DRAXIN, APBB2, FCHO1, UFM1, CWF19L2, RPAP3, SLC25A51, RAB6A, EIF3A, CUX1, RABL6, PURA, GRIA2, PRRC2C, SYNE1, CEP120, HDAC1, SLC43A2, MAPT, EHD3, RAD23A, IDE, KMT2A, ITSN2, RPS6KA3, PDP2, GBF1, HOOK3, CD44, PTGER2, IMMT, ITGBL1, C1QL3, DAG1, SEZ6L2, NAGA, CDH1, RFX7, GLB1, MED13, MARCKS, KCNIP3, TRAK2, CPXM2, RGS7BP, OGT, RAC1, TMEM14C, PIAS1, IRF9, AMER2, COL27A1, RAB27B, MX2, CCDC62, YIPF1, MINAR2, SIPA1L1, LRPPRC, HERC1, UBE2D2, KLF4, CCR5, CYBRD1, CABP1, SLC23A2, REEP6, NMNAT2, NIF3L1, SWI5, TNRC6B, LHFPL2, SLC24A3, GLCCI1, TIAM1, STK39, NMT2, KALRN, ECPAS, FLNB, CACNA2D1, SNX9, RBM26, C3orf70, NRXN3, SYNJ1, CCDC32, ADIPOR2, LUM, SLC6A6, KCNH1, ISG15, SNX12, WBP4, WDR33, SORBS1, SERPINH1, SLC7A3, TPR, C1QB, ADAR, KLF13, CLMP, SRFBP1, RYBP, NUCKS1, EFEMP1, BRD4, ANGEL2, MSI2, TIFA, ADCYAP1, SPTBN1, PPP1R9A, GAL3ST4, DCAF6, ERO1A, KIF3A, RAB40C, DUSP18, SERPINF1, RORA, CHMP1B, RIF1, SLC6A9, ZNF462, MAP2K7, COL12A1, SPNS2, AKAP9, CITED2, TOGARAM1, B3GNT2, USP7, APBB1IP, RAB5B, RBSN, FRMD5, PPP3CA, RNF181, INTS7, CCDC127, ARPP21, ARHGEF12, KCND2, STRBP, AKAP8L, VAMP7, DNAJB14, BFAR, SAP18, RBFOX2, DUSP6, ARHGAP5, RET, AMPD2, KLHL32
